Paper: PMC6712843
Gene lists read by software from the paper's tables and supplementary files (Rummagene). Names were converted to human gene symbols, whatever the organism studied; row order is not kept.

Column: 12014_2019_9255_MOESM6_ESM.xlsx-Sheet1-Differentially_expressed_proteins_in_each_depletion_methods
Caption: about each of these 37 CRC biomarker protein candidates is presented in Additional file **6**  Additional file 6: Table S5. List of 37 potential CRC biomarker protein candidates
Genes (33): PHTF1 APOB F13A1 APCS C4A PCDHGA8 F2 SERPINA6 MECP2 VASN ROBO4 GPX3 POTEI COL6A3 SAA1 COMP CPQ CFD APOA2 ITIH3 SOD3 APOA4 PFN1 MARCO S100A8 SAA2 CST3 MASP2 AMBP C1QC APOC2 MRC1 APOC3
